Source: Rummagene, which extracts columns of genes from supplementary tables. Genes are given as human symbols even where the study used another organism, and not in the table's order.

Genes (6): ASNS, KDM6B, MAGEL2, MT1A, PRKCB, XKR6
Column: Table_4.XLSX-ASD-related_risk-Unnamed_348
Caption: by fold-change signs x –log10 [p-value]—were positively enriched for ASD-related gene sets (summarized in **Supplementary Tables S4**)  Click here for additional data file

Genes (6): CDK4, DLG4, MAOA, PPP1R3F, PRKD1, YTHDC1
Column: Table_4.XLSX-ASD-related_risk-Unnamed_349
Caption: by fold-change signs x –log10 [p-value]—were positively enriched for ASD-related gene sets (summarized in **Supplementary Tables S4**)  Click here for additional data file

Genes (6): CHGA, MED13, MTSS2, PRKDC, SBF2, ZFP2
Column: Table_4.XLSX-ASD-related_risk-Unnamed_350
Caption: by fold-change signs x –log10 [p-value]—were positively enriched for ASD-related gene sets (summarized in **Supplementary Tables S4**)  Click here for additional data file

Genes (6): MED13L, MT1X, PRODH, SH3GL2, SNAP25, ZNF490
Column: Table_4.XLSX-ASD-related_risk-Unnamed_351
Caption: by fold-change signs x –log10 [p-value]—were positively enriched for ASD-related gene sets (summarized in **Supplementary Tables S4**)  Click here for additional data file

Genes (6): BCAN, MTOR, NCKIPSD, PSD3, SOD2, ZNF598
Column: Table_4.XLSX-ASD-related_risk-Unnamed_352
Caption: by fold-change signs x –log10 [p-value]—were positively enriched for ASD-related gene sets (summarized in **Supplementary Tables S4**)  Click here for additional data file

Genes (6): ARHGEF11, IGF2BP2, MYT1L, PTCHD1, RAB40C, ZNF853
Column: Table_4.XLSX-ASD-related_risk-Unnamed_353
Caption: by fold-change signs x –log10 [p-value]—were positively enriched for ASD-related gene sets (summarized in **Supplementary Tables S4**)  Click here for additional data file

Genes (6): ACHE, CREBBP, FGFRL1, KMT5B, MYH10, PTEN
Column: Table_4.XLSX-ASD-related_risk-Unnamed_354
Caption: by fold-change signs x –log10 [p-value]—were positively enriched for ASD-related gene sets (summarized in **Supplementary Tables S4**)  Click here for additional data file

Genes (6): ATG16L1, CTDSP2, DCLK1, DCX, PTGS2, TRRAP
Column: Table_4.XLSX-ASD-related_risk-Unnamed_355
Caption: by fold-change signs x –log10 [p-value]—were positively enriched for ASD-related gene sets (summarized in **Supplementary Tables S4**)  Click here for additional data file

Genes (6): CCDC184, CHD3, PDZD2, PTK7, SERPINA3, TAFA2
Column: Table_4.XLSX-ASD-related_risk-Unnamed_356
Caption: by fold-change signs x –log10 [p-value]—were positively enriched for ASD-related gene sets (summarized in **Supplementary Tables S4**)  Click here for additional data file

Genes (6): CHD4, CHSY1, FMR1, LARGE1, PTPN11, SNAP91
Column: Table_4.XLSX-ASD-related_risk-Unnamed_357
Caption: by fold-change signs x –log10 [p-value]—were positively enriched for ASD-related gene sets (summarized in **Supplementary Tables S4**)  Click here for additional data file

Genes (6): AGAP3, DCAF4, EP300, LAMB2, NAA15, PYHIN1
Column: Table_4.XLSX-ASD-related_risk-Unnamed_358
Caption: by fold-change signs x –log10 [p-value]—were positively enriched for ASD-related gene sets (summarized in **Supplementary Tables S4**)  Click here for additional data file

Genes (6): ASB13, EP400, LPP, MICAL2, NLGN1, RAB2A
Column: Table_4.XLSX-ASD-related_risk-Unnamed_359
Caption: by fold-change signs x –log10 [p-value]—were positively enriched for ASD-related gene sets (summarized in **Supplementary Tables S4**)  Click here for additional data file

Genes (6): NLGN2, PSMD2, RAB39B, SETD5, SORT1, UBXN2A
Column: Table_4.XLSX-ASD-related_risk-Unnamed_360
Caption: by fold-change signs x –log10 [p-value]—were positively enriched for ASD-related gene sets (summarized in **Supplementary Tables S4**)  Click here for additional data file

Genes (6): ARID2, CACNA2D3, CCDC50, GABRB1, RAI1, SPIRE1
Column: Table_4.XLSX-ASD-related_risk-Unnamed_361
Caption: by fold-change signs x –log10 [p-value]—were positively enriched for ASD-related gene sets (summarized in **Supplementary Tables S4**)  Click here for additional data file

Genes (5): AARS1, DIDO1, GABRB3, NAV1, RANBP17
Column: Table_4.XLSX-ASD-related_risk-Unnamed_362
Caption: by fold-change signs x –log10 [p-value]—were positively enriched for ASD-related gene sets (summarized in **Supplementary Tables S4**)  Click here for additional data file

Genes (5): GAN, KIAA0513, NCOA1, PUM1, RAPGEF4
Column: Table_4.XLSX-ASD-related_risk-Unnamed_363
Caption: by fold-change signs x –log10 [p-value]—were positively enriched for ASD-related gene sets (summarized in **Supplementary Tables S4**)  Click here for additional data file

Genes (5): DTNA, GNAS, RBFOX1, RPH3A, SLITRK4
Column: Table_4.XLSX-ASD-related_risk-Unnamed_364
Caption: by fold-change signs x –log10 [p-value]—were positively enriched for ASD-related gene sets (summarized in **Supplementary Tables S4**)  Click here for additional data file

Genes (5): CPNE5, DAGLA, GRPR, REEP3, TRIO
Column: Table_4.XLSX-ASD-related_risk-Unnamed_365
Caption: by fold-change signs x –log10 [p-value]—were positively enriched for ASD-related gene sets (summarized in **Supplementary Tables S4**)  Click here for additional data file

Genes (5): ARHGAP32, CLASP1, HEPACAM, RELN, TMEM130
Column: Table_4.XLSX-ASD-related_risk-Unnamed_366
Caption: by fold-change signs x –log10 [p-value]—were positively enriched for ASD-related gene sets (summarized in **Supplementary Tables S4**)  Click here for additional data file

Genes (5): APC, JARID2, PPL, RERE, TSC2
Column: Table_4.XLSX-ASD-related_risk-Unnamed_367
Caption: by fold-change signs x –log10 [p-value]—were positively enriched for ASD-related gene sets (summarized in **Supplementary Tables S4**)  Click here for additional data file

Genes (5): BIRC6, KANK1, POPDC3, RGS7, UBQLN1
Column: Table_4.XLSX-ASD-related_risk-Unnamed_368
Caption: by fold-change signs x –log10 [p-value]—were positively enriched for ASD-related gene sets (summarized in **Supplementary Tables S4**)  Click here for additional data file

Genes (5): AGTPBP1, CAMSAP1, KCNJ2, PREP, RHOXF1
Column: Table_4.XLSX-ASD-related_risk-Unnamed_369
Caption: by fold-change signs x –log10 [p-value]—were positively enriched for ASD-related gene sets (summarized in **Supplementary Tables S4**)  Click here for additional data file

Genes (5): CCKBR, DICER1, DTX1, KDM5B, RIMS1
Column: Table_4.XLSX-ASD-related_risk-Unnamed_370
Caption: by fold-change signs x –log10 [p-value]—were positively enriched for ASD-related gene sets (summarized in **Supplementary Tables S4**)  Click here for additional data file

Genes (5): AGAP2, EIF4G2, KMT2A, RIMS3, SRA1
Column: Table_4.XLSX-ASD-related_risk-Unnamed_371
Caption: by fold-change signs x –log10 [p-value]—were positively enriched for ASD-related gene sets (summarized in **Supplementary Tables S4**)  Click here for additional data file

Genes (5): GTF3C2, IFT122, KCNH3, KMT2C, RIT2
Column: Table_4.XLSX-ASD-related_risk-Unnamed_372
Caption: by fold-change signs x –log10 [p-value]—were positively enriched for ASD-related gene sets (summarized in **Supplementary Tables S4**)  Click here for additional data file

Genes (5): ADAMTS18, CALY, HNRNPUL1, NHSL1, RNF135
Column: Table_4.XLSX-ASD-related_risk-Unnamed_373
Caption: by fold-change signs x –log10 [p-value]—were positively enriched for ASD-related gene sets (summarized in **Supplementary Tables S4**)  Click here for additional data file

Genes (5): APBB3, DOLK, MAST2, PCNX2, ROBO2
Column: Table_4.XLSX-ASD-related_risk-Unnamed_374
Caption: by fold-change signs x –log10 [p-value]—were positively enriched for ASD-related gene sets (summarized in **Supplementary Tables S4**)  Click here for additional data file

Genes (5): FOXG1, GLUL, LRRC20, NCOR1, RPL10
Column: Table_4.XLSX-ASD-related_risk-Unnamed_375
Caption: by fold-change signs x –log10 [p-value]—were positively enriched for ASD-related gene sets (summarized in **Supplementary Tables S4**)  Click here for additional data file

Genes (5): GPD2, NMNAT2, PCNX1, RC3H1, RPS6KA2
Column: Table_4.XLSX-ASD-related_risk-Unnamed_376
Caption: by fold-change signs x –log10 [p-value]—were positively enriched for ASD-related gene sets (summarized in **Supplementary Tables S4**)  Click here for additional data file

Genes (5): ARHGEF4, GRIN2A, MCM4, PLXNA2, RPS6KA3
Column: Table_4.XLSX-ASD-related_risk-Unnamed_377
Caption: by fold-change signs x –log10 [p-value]—were positively enriched for ASD-related gene sets (summarized in **Supplementary Tables S4**)  Click here for additional data file

Genes (5): GRIN2B, PRPF8, RBFOX1, SATB2, TNS3
Column: Table_4.XLSX-ASD-related_risk-Unnamed_378
Caption: by fold-change signs x –log10 [p-value]—were positively enriched for ASD-related gene sets (summarized in **Supplementary Tables S4**)  Click here for additional data file

Genes (5): FBXO33, LRFN5, NACAD, SBF1, SRRM2
Column: Table_4.XLSX-ASD-related_risk-Unnamed_379
Caption: by fold-change signs x –log10 [p-value]—were positively enriched for ASD-related gene sets (summarized in **Supplementary Tables S4**)  Click here for additional data file

Genes (5): DDX24, LRP2, SCFD2, TLE3, TTYH3
Column: Table_4.XLSX-ASD-related_risk-Unnamed_380
Caption: by fold-change signs x –log10 [p-value]—were positively enriched for ASD-related gene sets (summarized in **Supplementary Tables S4**)  Click here for additional data file

Genes (5): C6orf136, NIPBL, SCN1A, TNKS, ZFHX2
Column: Table_4.XLSX-ASD-related_risk-Unnamed_381
Caption: by fold-change signs x –log10 [p-value]—were positively enriched for ASD-related gene sets (summarized in **Supplementary Tables S4**)  Click here for additional data file

Genes (5): LRFN5, NEXMIF, SAP130, SCN2A, USP34
Column: Table_4.XLSX-ASD-related_risk-Unnamed_382
Caption: by fold-change signs x –log10 [p-value]—were positively enriched for ASD-related gene sets (summarized in **Supplementary Tables S4**)  Click here for additional data file

Genes (5): ABHD14A, ARHGAP11B, DAB2IP, SCN4A, USP9X
Column: Table_4.XLSX-ASD-related_risk-Unnamed_383
Caption: by fold-change signs x –log10 [p-value]—were positively enriched for ASD-related gene sets (summarized in **Supplementary Tables S4**)  Click here for additional data file

Genes (5): MAP2K5, SDC2, STXBP1, TAFA3, ZNF462
Column: Table_4.XLSX-ASD-related_risk-Unnamed_384
Caption: by fold-change signs x –log10 [p-value]—were positively enriched for ASD-related gene sets (summarized in **Supplementary Tables S4**)  Click here for additional data file

Genes (5): FAT3, FIBP, GABBR2, HDLBP, SEMA5A
Column: Table_4.XLSX-ASD-related_risk-Unnamed_385
Caption: by fold-change signs x –log10 [p-value]—were positively enriched for ASD-related gene sets (summarized in **Supplementary Tables S4**)  Click here for additional data file

Genes (5): CYP2E1, HECW2, PTEN, SETBP1, TMEM8B
Column: Table_4.XLSX-ASD-related_risk-Unnamed_386
Caption: by fold-change signs x –log10 [p-value]—were positively enriched for ASD-related gene sets (summarized in **Supplementary Tables S4**)  Click here for additional data file

Genes (5): CPLX1, HNRNPH2, SETD2, SLC6A1, TMEM63B
Column: Table_4.XLSX-ASD-related_risk-Unnamed_387
Caption: by fold-change signs x –log10 [p-value]—were positively enriched for ASD-related gene sets (summarized in **Supplementary Tables S4**)  Click here for additional data file

Genes (5): ARRB1, HNRNPU, SETD5, SYNE1, TRIM3
Column: Table_4.XLSX-ASD-related_risk-Unnamed_388
Caption: by fold-change signs x –log10 [p-value]—were positively enriched for ASD-related gene sets (summarized in **Supplementary Tables S4**)  Click here for additional data file

Genes (5): ABR, HMG20A, ITPR1, SETDB1, SORL1
Column: Table_4.XLSX-ASD-related_risk-Unnamed_389
Caption: by fold-change signs x –log10 [p-value]—were positively enriched for ASD-related gene sets (summarized in **Supplementary Tables S4**)  Click here for additional data file

Genes (5): ADCY5, ARHGAP20, KCNB1, MADD, SETDB2
Column: Table_4.XLSX-ASD-related_risk-Unnamed_390
Caption: by fold-change signs x –log10 [p-value]—were positively enriched for ASD-related gene sets (summarized in **Supplementary Tables S4**)  Click here for additional data file

Genes (5): AGAP2, ICA1, KCNJ10, SEZ6L2, UNC13C
Column: Table_4.XLSX-ASD-related_risk-Unnamed_391
Caption: by fold-change signs x –log10 [p-value]—were positively enriched for ASD-related gene sets (summarized in **Supplementary Tables S4**)  Click here for additional data file

Genes (5): ANK3, EPGN, KCNT1, MAPKBP1, SGSH
Column: Table_4.XLSX-ASD-related_risk-Unnamed_392
Caption: by fold-change signs x –log10 [p-value]—were positively enriched for ASD-related gene sets (summarized in **Supplementary Tables S4**)  Click here for additional data file

Genes (5): GNAS, KDM5C, PAK6, SGSM3, VSNL1
Column: Table_4.XLSX-ASD-related_risk-Unnamed_393
Caption: by fold-change signs x –log10 [p-value]—were positively enriched for ASD-related gene sets (summarized in **Supplementary Tables S4**)  Click here for additional data file

Genes (5): CORO2A, HERC1, MDGA2, SECISBP2L, SHANK1
Column: Table_4.XLSX-ASD-related_risk-Unnamed_394
Caption: by fold-change signs x –log10 [p-value]—were positively enriched for ASD-related gene sets (summarized in **Supplementary Tables S4**)  Click here for additional data file

Genes (5): LRP1, MAGEE1, MTF1, PCDH10, SHANK2
Column: Table_4.XLSX-ASD-related_risk-Unnamed_395
Caption: by fold-change signs x –log10 [p-value]—were positively enriched for ASD-related gene sets (summarized in **Supplementary Tables S4**)  Click here for additional data file

Genes (5): MICAL2, MTHFR, OXR1, PPP3CA, SHANK3
Column: Table_4.XLSX-ASD-related_risk-Unnamed_396
Caption: by fold-change signs x –log10 [p-value]—were positively enriched for ASD-related gene sets (summarized in **Supplementary Tables S4**)  Click here for additional data file

Genes (5): IDH3A, MAPK8IP3, NACC1, NAV2, SHOX
Column: Table_4.XLSX-ASD-related_risk-Unnamed_397
Caption: by fold-change signs x –log10 [p-value]—were positively enriched for ASD-related gene sets (summarized in **Supplementary Tables S4**)  Click here for additional data file

Genes (5): GAL3ST3, KIF21A, NFIA, SASH1, SIN3A
Column: Table_4.XLSX-ASD-related_risk-Unnamed_398
Caption: by fold-change signs x –log10 [p-value]—were positively enriched for ASD-related gene sets (summarized in **Supplementary Tables S4**)  Click here for additional data file

Genes (5): FAM47A, SBF1, SLC12A5, SMARCC2, TWF2
Column: Table_4.XLSX-ASD-related_risk-Unnamed_399
Caption: by fold-change signs x –log10 [p-value]—were positively enriched for ASD-related gene sets (summarized in **Supplementary Tables S4**)  Click here for additional data file

Genes (5): CIBAR2, DNAI7, MAP3K12, SETX, SLC1A1
Column: Table_4.XLSX-ASD-related_risk-Unnamed_400
Caption: by fold-change signs x –log10 [p-value]—were positively enriched for ASD-related gene sets (summarized in **Supplementary Tables S4**)  Click here for additional data file

Genes (5): ANKRD52, DLG3, FAT1, SLC1A2, SLITRK5
Column: Table_4.XLSX-ASD-related_risk-Unnamed_401
Caption: by fold-change signs x –log10 [p-value]—were positively enriched for ASD-related gene sets (summarized in **Supplementary Tables S4**)  Click here for additional data file

Genes (5): FBXO33, KLC2, RTN1, SLC22A15, SRGAP3
Column: Table_4.XLSX-ASD-related_risk-Unnamed_402
Caption: by fold-change signs x –log10 [p-value]—were positively enriched for ASD-related gene sets (summarized in **Supplementary Tables S4**)  Click here for additional data file

Genes (5): BTRC, FBXO40, SLC12A6, SLC22A9, UBE3C
Column: Table_4.XLSX-ASD-related_risk-Unnamed_403
Caption: by fold-change signs x –log10 [p-value]—were positively enriched for ASD-related gene sets (summarized in **Supplementary Tables S4**)  Click here for additional data file

Genes (5): ABCA2, CD99L2, DISP2, FCRL6, SLC25A12
Column: Table_4.XLSX-ASD-related_risk-Unnamed_404
Caption: by fold-change signs x –log10 [p-value]—were positively enriched for ASD-related gene sets (summarized in **Supplementary Tables S4**)  Click here for additional data file

Genes (5): ABCG1, AFTPH, FEZF2, SLC27A4, TLE3
Column: Table_4.XLSX-ASD-related_risk-Unnamed_405
Caption: by fold-change signs x –log10 [p-value]—were positively enriched for ASD-related gene sets (summarized in **Supplementary Tables S4**)  Click here for additional data file

Genes (5): ADAP1, FGA, NCOA2, SLC38A10, ST3GAL6
Column: Table_4.XLSX-ASD-related_risk-Unnamed_406
Caption: by fold-change signs x –log10 [p-value]—were positively enriched for ASD-related gene sets (summarized in **Supplementary Tables S4**)  Click here for additional data file

Genes (5): AGAP1, FHIT, GLCE, NTRK3, SLC4A10
Column: Table_4.XLSX-ASD-related_risk-Unnamed_407
Caption: by fold-change signs x –log10 [p-value]—were positively enriched for ASD-related gene sets (summarized in **Supplementary Tables S4**)  Click here for additional data file

Genes (5): ALS2, FLT1, SLC6A1, ZCCHC14, ZNF365
Column: Table_4.XLSX-ASD-related_risk-Unnamed_408
Caption: by fold-change signs x –log10 [p-value]—were positively enriched for ASD-related gene sets (summarized in **Supplementary Tables S4**)  Click here for additional data file

Genes (5): ANKRD17, FOLH1, PELI3, SLC6A3, TCF25
Column: Table_4.XLSX-ASD-related_risk-Unnamed_409
Caption: by fold-change signs x –log10 [p-value]—were positively enriched for ASD-related gene sets (summarized in **Supplementary Tables S4**)  Click here for additional data file

Genes (5): AP3D1, FRK, NCOR1, SLC6A4, THEMIS
Column: Table_4.XLSX-ASD-related_risk-Unnamed_410
Caption: by fold-change signs x –log10 [p-value]—were positively enriched for ASD-related gene sets (summarized in **Supplementary Tables S4**)  Click here for additional data file

Genes (5): APBA1, GABRA1, SGSM2, SLC6A8, ZBTB24
Column: Table_4.XLSX-ASD-related_risk-Unnamed_411
Caption: by fold-change signs x –log10 [p-value]—were positively enriched for ASD-related gene sets (summarized in **Supplementary Tables S4**)  Click here for additional data file

Genes (5): APC2, CLTC, FIG4, GABRA4, SLC7A3
Column: Table_4.XLSX-ASD-related_risk-Unnamed_412
Caption: by fold-change signs x –log10 [p-value]—were positively enriched for ASD-related gene sets (summarized in **Supplementary Tables S4**)  Click here for additional data file

Genes (5): ARHGAP21, GABRA5, GNAL, SLC9A6, TESC
Column: Table_4.XLSX-ASD-related_risk-Unnamed_413
Caption: by fold-change signs x –log10 [p-value]—were positively enriched for ASD-related gene sets (summarized in **Supplementary Tables S4**)  Click here for additional data file

Genes (5): ARHGEF11, GABRQ, MINK1, RAB15, SLC9A9
Column: Table_4.XLSX-ASD-related_risk-Unnamed_414
Caption: by fold-change signs x –log10 [p-value]—were positively enriched for ASD-related gene sets (summarized in **Supplementary Tables S4**)  Click here for additional data file

Genes (229): ADAMTS19, ADAMTSL2, ADGRG6, ADORA2A, ANKRD63, ANO3, AP1S2, ARHGDIB, ARHGEF33, ARL4D, ASIC4, ASPM, AVIL, BARHL2, BCL6, BHLHE23, BOC, CA8, CACNG5, CADPS2, CALB1, CAPN11, CARNMT1, CCBE1, CCK, CCNF, CDH22, CENPF, CFAP100, CHD7, CHRNB4, CLDN20, CLSTN2, CNIH3, CNPY1, CNTNAP3, COL19A1, COL2A1, CPNE2, CPNE9, CYP26B1, DBX1, DHRS3, DIO2, DLGAP1, DLX1, DLX2, DLX5, DLX6, DOK5, DRD1, DYNC1I1, ECT2, EDAR, EFNB2, EGR1, EGR3, EGR4, EN1, EN2, EPHA3, ERMN, ESPL1, ETV1, EXO1, FAM163B, FAM81A, FBXW7, FEZF1, FGF19, FGF3, FGF5, FIBCD1, FLRT2, FOS, FOSB, FOSL2, FOXP1, FZD1, GABRA5, GCGR, GDF10, GLCE, GLI1, GLI2, GNG7, GPR88, GRP, GSX2, HAS2, HSPB3, HTR1F, HTR3A, INF2, INHBA, INSM2, IRX6, ITGA7, ITGB3BP, JUNB, KCNG1, KCNH3, KCNIP2, KCNJ2, KCNJ6, KCNQ5, KHDRBS3, KIF14, KIRREL2, KLF5, KLF9, LEF1, LGALS7B, LHX9, LMO4, LTK, MAML3, MAN1C1, MAP3K1, MC4R, MEDAG, MEIS2, MET, MICAL2, MKX, MLIP, MMP17, MPPED1, MYC, MYO5B, NCKAP5, NDRG1, NDST3, NDST4, NEB, NECAB1, NETO1, NEUROD1, NEUROD6, NHLH1, NHLRC4, NHSL2, NKD1, NKX2-1, NKX2-3, NPAS2, NPHS1, NPY, NPY1R, NR3C2, NTS, NTSR1, NWD2, OBSCN, PAX6, PCP2, PCSK9, PDE1A, PDE1C, PLEKHO2, PLSCR1, PLXNA1, PLXNA2, PLXNA4, PLXND1, POU4F3, PPP1R1B, PRDM13, PRICKLE1, PRR35, PTF1A, PTK2B, PTPRD, RARB, RASGEF1C, RASGRP1, RBFOX1, RBM24, RGS16, RORA, RPRM, RPRML, RSPO3, RTN4RL2, RXFP1, SATB2, SCN5A, SCUBE1, SCUBE2, SEMA3C, SFRP1, SH3RF3, SHISA3, SLC26A7, SLC44A5, SLC6A3, SLC8A1, SNX7, SOX5, SP5, SP8, SPHK1, SPSB4, ST18, ST3GAL1, STK26, STXBP2, TBC1D4, TCF24, TCF7L2, TFAP2C, TGFA, TLE6, TMEM108, TMEM254, TNR, TSHZ3, TTC22, UBE2QL1, UHRF1, USP43, VCAN, VIM, WNT3, ZAN, ZEB2, ZFHX3, ZFPM2, ZNF385C
Column: Table_3.XLSX-DEG-P0-whole_brain-Male-Table_S3_Complete_list_of_DEGs_from_P0_P25_and_P80_male_and_female_Chd8_S62X_mice
Caption: of DEGs in P0, P25, and P80 Chd8+/S62X males and females (Figures 3A–F; see **Supplementary Table S3**)  Click here for additional data file

Genes (79): AIFM3, ARAP3, ARHGEF39, ARL5B, AS3MT, ATP4A, BAIAP2L2, BUB1B, C19orf44, C1orf146, CCDC163, CCDC167, CCDC88B, CD300LD, CDK5RAP3, CEP128, CHD8, CNMD, CNNM2, CSRNP1, CYP2A13, DDO, DHX35, DNAH8, DNAJC4, DUSP5, DZIP1, ENTPD4, EOMES, FOSL2, GYS2, HJURP, HMGB3, HMGCLL1, ITGAD, KCNJ15, KCNJ2, KLF10, KLF4, KRT10, LRRC27, MIS18BP1, MT-ND2, MT-ND3, MTFP1, MYBPC1, NDUFA10, NLK, NR4A3, PAGR1, PALB2, PAN2, PARVA, PDLIM7, PER1, PLIN3, PNCK, PPP1R15A, PRAMEF8, RBM14, RCBTB2, REEP4, RHOT2, RLBP1, SGMS2, SIK1, TACC3, TCEANC2, TIPARP, TMPRSS6, TNNT2, TOP6BL, TRIB1, TRIOBP, TTN, UMODL1, USP11, ZC3HC1, ZNF580
Column: Table_3.XLSX-DEG-P25-whole_brain-Male-Unnamed_0
Caption: of DEGs in P0, P25, and P80 Chd8+/S62X males and females (Figures 3A–F; see **Supplementary Table S3**)  Click here for additional data file

Genes (74): ABL2, ACAD9, ADI1, AHCYL2, ANP32A, APC, APLN, ARAP3, AS3MT, ATP13A4, BAIAP3, C12orf60, C2, C5, C6orf62, CDC73, CELSR3, CHD8, CNOT1, CNPY1, COQ7, CRLF2, CRYBG3, DNAH14, DNAJC4, DZIP3, EMILIN1, ENTPD4, ERGIC2, FAM120A, FANCM, FBLN2, GCLM, HJURP, HMGN1, HNRNPA1, HOXA5, HOXB6, KLF8, LAMC2, LEPR, MFAP5, MGA, MLEC, MRPL23, MYCBPAP, NASP, NAV3, NCKAP5, NDNF, PALM3, PARVA, PLIN3, PRSS36, PRUNE2, PTPRO, RRAGD, RYR3, SCN1A, SENP1, SENP3, SFI1, SLC26A8, SRSF6, SRSF7, STAB1, TAF15, TAF9, TCF7L2, TFAP2B, TLE6, TRIM17, UBA7, USP11
Column: Table_3.XLSX-DEG-P25-whole_brain-Female-Unnamed_0
Caption: of DEGs in P0, P25, and P80 Chd8+/S62X males and females (Figures 3A–F; see **Supplementary Table S3**)  Click here for additional data file

Genes (80): ACE, APH1A, APOD, ATP13A4, BCL2L13, BTG2, CBX8, CDHR4, CFAP44, CHD8, COL3A1, COL7A1, CRLF2, CSAD, CSF2RA, DCAF17, DDO, DEPDC5, EBF3, EFEMP1, ENTPD4, FAF1, FOLH1, FYB1, GJC3, GLRA1, GPRIN2, GPX3, GSTM5, HES5, HJURP, HOXB3, IFI27L2, ITGB4, KRT15, LRCH1, LYRM9, MCRS1, MED17, MGA, MGST1, MT-ND4L, MTG1, MTOR, NAA35, NAT9, NEFH, NPHP3, NUDT12, NUP160, ORAI2, PCDHA11, PEG10, PI4KB, PPCDC, PREX2, PRUNE2, PUM3, RAC2, RCAN2, SGK1, SGK2, SHARPIN, SLC26A8, SLC35A3, SLIRP, SSH2, STOML3, STON1, SYNE2, SYT2, TDRD6, TMPRSS5, TMSB15B, TTC34, USP11, ZFP28, ZHX2, ZNF442, ZRSR2
Column: Table_3.XLSX-DEG-P80-whole_brain-Male-Unnamed_0
Caption: of DEGs in P0, P25, and P80 Chd8+/S62X males and females (Figures 3A–F; see **Supplementary Table S3**)  Click here for additional data file

Genes (154): ABCC3, ABCC5, ADGRL1, AKR1E2, ALDH1A1, ALDOC, AP3D1, ARID1A, ATP5F1C, ATP8B2, AUTS2, BARHL1, BCAS1, BGLAP, BHLHE40, BOK, BRD4, C10orf88, C12orf57, C18orf32, CACNA2D2, CASP8AP2, CBARP, CBR4, CCDC62, CD4, CGA, CHD8, CHMP2A, CIC, CLSTN3, COMMD1, COX7A2, COX7C, CREBBP, CRLF2, CSF2RA, CUX2, DBI, DNAI3, DPM3, DPYS, DPYSL5, EFEMP1, ENTPD4, EPCAM, FAAP100, FABP5, FABP7, FAM220A, FETUB, GAA, GALM, GH1, GIGYF1, GPHRB, GPR137C, GPRASP2, GSTM3, HELZ, HOPX, IGF2, ITGB4, JARID2, KCNB1, KMT2A, KMT2E, KNTC1, LAPTM4A, LMTK3, LTBP2, MAST1, MBP, MDM4, MICAL3, MMD2, MOBP, MON2, MPHOSPH9, MPST, MRPL36, MT-ATP6, MT-CO2, MT3, MTUS2, NACAD, NBL1, NKTR, NLGN2, NNAT, NOVA1, NOVA2, NTSR2, NUAK1, ODR4, PARVA, PCDHGA9, PCOLCE2, PER1, PER2, PITX1, PLEKHA6, PLEKHB1, PRL, PTGDS, QDPR, RAB30, RASGRP2, RCN3, RIDA, RLBP1, RND2, RPL13, RPL13A, RPL19, RPL21, RPL24, RPL7, RPS14, RPS18, RPS21, RRM2B, RYR2, S100B, SCN2B, SCRN1, SDHB, SETD1B, SF1, SNAPC4, SPEN, SRCAP, STAT6, SWI5, SYNE1, SYNGAP1, TENM3, TET2, TM4SF1, TMEM254, TMSB4X, TPT1, TRO, UNC80, USP11, UTP20, VPS51, WNK1, ZBTB16, ZBTB21, ZFYVE1, ZMYM3, ZMYND8, ZNF397
Column: Table_3.XLSX-DEG-P80-whole_brain-Female-Unnamed_0
Caption: of DEGs in P0, P25, and P80 Chd8+/S62X males and females (Figures 3A–F; see **Supplementary Table S3**)  Click here for additional data file

Paper: PMC9978779 (part 5 of 5)
